Source: Rummagene, which extracts columns of genes from supplementary tables. Genes are given as human symbols even where the study used another organism, and not in the table's order.

Genes (6): MEF2C SOX18 SOX17 SOX7 SOX30 VCAM1
Column: ijms-26-11669.nxml-Table_1-Unnamed_0

Paper: PMC12691710
